Source: Rummagene, which extracts columns of genes from supplementary tables. Genes are given as human symbols even where the study used another organism, and not in the table's order.

Genes (8): CDKN2A, EGFR, MYC, NF1, PIK3R1, PTEN, RB1, TP53
Column: v1.xml-Table_1-Unnamed_0

Paper: PMC7058093
